Paper: PMC7663688
Source: Rummagene, which extracts columns of genes from supplementary tables. Genes are given as human symbols even where the study used another organism, and not in the table's order.

Column: ijms-21-08087.nxml--TF
Caption: are intimately linked to their activation, these regulations take place in a transcriptional landscape (**Table 1**)  Main Transcription Factors (TFs) Regulating Inflammasome GenesAhRATF4BLIMP1C/EBPβCHOPCREBGFI1HIF1αIRF1IRF1/2IRF2IRF4IRF8ISGF3LXRαNF-κBNFAT5NR1D1NRF2p53PU.1SREBP-1ASTAT1STAT3
Genes (15): ATF4 CREB1 DDIT3 GFI1 IRF1 IRF2 IRF4 IRF8 IRF9 NFAT5 NR1D1 PRDM1 SPI1 STAT1 STAT3
